Paper: PMC6561311
Gene lists read by software from the paper's tables and supplementary files (Rummagene). Names were converted to human gene symbols, whatever the organism studied; row order is not kept.

Column: Table_1.docx-2-Atom2
Caption: X-Ray diffraction structures have been solved for 2e and 2f (for XRD data see **Tables S1**)  Click here for additional data file
Genes (7): SUPT20H, C2, C3, C12orf57, C7, C4A, C9

Column: Table_1.docx-6-Atom2
Caption: X-Ray diffraction structures have been solved for 2e and 2f (for XRD data see **Tables S1**)  Click here for additional data file
Genes (7): POLR3H, C12orf57, TBL1XR1, C6, C2, C4A, C3
